Paper: PMC7131892 (part 67 of 222)
Gene lists read by software from the paper's tables and supplementary files (Rummagene). Names were converted to human gene symbols, whatever the organism studied; row order is not kept.

Column: NIHMS1554664-supplement-Sup_DataSet_5.xlsx-GO_PD-Unnamed_78
Caption: top of the list by performing an incremental enrichment analysis (Methods, see Supplementary Data 4–**5**)  Supplementary Data 5 Gene ontologies of brain disorder risk genes based on cMAGMA
Genes (66): ACKR1, ADAP1, ADCY6, AGXT, AKR7A3, BRD4, BRMS1, CARD18, CCL21, CFDP1, CIT, CLOCK, CNTF, DDX27, DEFA1, DHX9, DISC1, DLG2, DLX2, FGFR4, FNDC5, GHDC, GOLGA2, GPLD1, GTF2F2, HIP1R, IFNA4, IL36RN, IMPDH2, KCMF1, L3MBTL1, LBP, MAFB, MARCHF8, MEGF11, MTERF1, MZB1, NEK6, PARD3, PARK7, PCDHB11, PDGFRA, PTK2, PTPN1, PTPN13, PXDC1, PXN, RAB17, SIAH2, SLC17A8, SLC18A3, SLC26A7, SP3, SP4, STX8, SYK, TAB1, TAF3, TBC1D5, TMOD4, TOPAZ1, TRARG1, VRTN, VWA1, WDR81, ZDHHC12

Column: NIHMS1554664-supplement-Sup_DataSet_5.xlsx-GO_PD-Unnamed_79
Caption: top of the list by performing an incremental enrichment analysis (Methods, see Supplementary Data 4–**5**)  Supplementary Data 5 Gene ontologies of brain disorder risk genes based on cMAGMA
Genes (63): ACER2, ADRA2A, ANK3, ANKRD2, ANXA2, AP2A1, AP5S1, APP, ASH1L, ATF2, ATP1A1, ATR, BMP10, BNIP3, BUB3, CATSPERD, DHRS3, DNAJB6, DUSP22, ENTR1, EPHX2, ERCC5, FER, FGF19, GAK, GATA2, HAVCR2, HBB, HDAC2, HID1, IL6, IMPDH2, KIF18B, LAT, LDLR, LRP1, MED4, MMRN2, MPHOSPH10, PC, PCDHGA1, PGAP3, PLXNA4, PLXNB1, POT1, PTCH1, RBSN, RDH13, RGPD8, RIPK1, SGSM3, SHLD1, SLC26A11, SLC9A1, SUPT3H, SYT9, TFEC, THBS1, TMC8, TOR2A, TPP1, TRIM5, UBOX5

Column: NIHMS1554664-supplement-Sup_DataSet_5.xlsx-GO_PD-Unnamed_80
Caption: top of the list by performing an incremental enrichment analysis (Methods, see Supplementary Data 4–**5**)  Supplementary Data 5 Gene ontologies of brain disorder risk genes based on cMAGMA
Genes (60): ADORA1, ARHGEF2, ARID3A, BDH2, BMP6, BRD7, BUD31, CARHSP1, CASP1, COL18A1, CXCR2, DHX9, DPY19L2, DRD3, EFNB2, F12, FGF5, GAP43, GATA2, GFRA2, GPR55, HAT1, HCRT, HES5, HPS6, ICAM1, IL10, ITK, LMOD3, LRP5, MALT1, MTA1, NT5C3A, NTF4, PAWR, PCDHA9, PLK4, RANGAP1, RASSF9, RRP36, SERPINA12, SIRT7, SKA1, SLC19A1, SLC25A18, SMAD1, SNX6, TBC1D14, TOP3A, TRAK1, TRIM22, TRRAP, TUB, VAMP2, VEGFB, WNT4, XIRP1, YAP1, ZDHHC3, ZFP91

Column: NIHMS1554664-supplement-Sup_DataSet_5.xlsx-GO_PD-Unnamed_81
Caption: top of the list by performing an incremental enrichment analysis (Methods, see Supplementary Data 4–**5**)  Supplementary Data 5 Gene ontologies of brain disorder risk genes based on cMAGMA
Genes (60): AEBP1, AFMID, AHSA1, AKR1C2, ANKRD17, AP3M1, ASPSCR1, B2M, BAIAP2, BARHL1, BRAF, BRIP1, BUB1B, C2CD2L, CDK5, CXCR2, DCANP1, DTL, FBXL2, FGF2, FREM3, HPGD, HTR2B, INHBB, INS, INSR, ITGA6, JCHAIN, LMOD1, MIS18BP1, MTOR, MYO6, NEUROD1, NQO1, PARP9, PCCA, PCDHA8, PCK1, PCSK9, PDE4D, PIGX, PIP4K2C, POLR2H, RB1, RIOK1, SATB1, SLC25A21, SNX9, SORT1, SREBF2, SSX2IP, STING1, SUMO2, SYCP2, TAF10, TLR4, TRAF6, TSSK6, VAX2, WASL

Column: NIHMS1554664-supplement-Sup_DataSet_5.xlsx-GO_PD-Unnamed_82
Caption: top of the list by performing an incremental enrichment analysis (Methods, see Supplementary Data 4–**5**)  Supplementary Data 5 Gene ontologies of brain disorder risk genes based on cMAGMA
Genes (59): ABAT, ABCA1, ADRB2, AGFG2, ALOX5AP, AP1G2, APTX, ATP8A1, BAALC, BCL2L1, BMP10, CALY, CAMK2D, CDH2, CHEK2, CLCF1, CNN3, CRIPTO, CRYL1, EFNA5, EGF, ESR2, FBXL22, FCRL2, FOXC2, GINS2, GTF2E2, HOOK1, IHH, ING5, MAPKAPK3, MAX, MRPS7, MSH6, NCF1, NOD2, NYAP1, PCDHA7, PHYKPL, PLD6, PRKN, PYCR1, RIN3, RIPK1, SEC13, SIRT7, SNAP23, SNX20, SPPL2A, SPRY1, SPRY2, SPTBN4, SST, STING1, TIFAB, TLE4, TMT1A, WASHC2C, XRCC2

Column: NIHMS1554664-supplement-Sup_DataSet_5.xlsx-GO_PD-Unnamed_83
Caption: top of the list by performing an incremental enrichment analysis (Methods, see Supplementary Data 4–**5**)  Supplementary Data 5 Gene ontologies of brain disorder risk genes based on cMAGMA
Genes (59): AKR1E2, ANKRD11, ASAH2, ASH1L, ATAD5, BAG1, BDKRB2, CD180, CHMP1A, CLVS1, CLYBL, CNTF, DDX31, DMTN, DNASE2B, DYNC1I1, EFNA5, EIF4ENIF1, EME2, EZR, FCRL3, FGF7, GHRL, GPNMB, HAUS6, HGS, HHIP, MEIOC, MEN1, NETO1, NFASC, NLRC5, NPPC, NXNL1, PAK2, PCDHA5, PDLIM1, PI4KA, PIGO, PKD2, PPP1CA, PRKCG, PRNP, PTK2, SLC25A10, STX6, TAF13, TBC1D5, TCL1A, TGFB1I1, THBS2, TLR2, TMEM179B, TMT1A, TYMS, UBXN6, ZAP70, ZNF513, ZYG11A

Column: NIHMS1554664-supplement-Sup_DataSet_5.xlsx-GO_PD-Unnamed_84
Caption: top of the list by performing an incremental enrichment analysis (Methods, see Supplementary Data 4–**5**)  Supplementary Data 5 Gene ontologies of brain disorder risk genes based on cMAGMA
Genes (57): AGFG1, ANKFY1, ARHGAP21, ARHGAP5, ARID1A, ARRB2, ATG4B, ATP13A2, AZU1, CACNG2, CCK, CD28, CDKN2A, CLASP2, COL4A1, CTNNB1, CTR9, CYB5A, DNA2, EIF2B4, ERG28, ETS1, F11R, FCAR, FSHR, GATA3, GCC2, GLDC, HDAC2, HSF1, ING2, INS, LCMT1, NOL3, OTX2, PCDHA4, PPL, PPP3CA, PRKD1, RAP2A, RBSN, RETNLB, RHO, SAXO4, SBDS, SIX1, SORBS1, SPEM1, SUMO3, TLR4, TMEM179B, TOP2A, TRIM72, VMA12, WDR81, WFIKKN2, ZNF276

Column: NIHMS1554664-supplement-Sup_DataSet_5.xlsx-GO_PD-Unnamed_85
Caption: top of the list by performing an incremental enrichment analysis (Methods, see Supplementary Data 4–**5**)  Supplementary Data 5 Gene ontologies of brain disorder risk genes based on cMAGMA
Genes (57): AMTN, APOA2, CARM1, CCL21, CENPS-CORT, CEP57, CEP78, CHD1L, CTDNEP1, CTNNBIP1, CYP11B1, ECM1, ELANE, EMG1, FCAR, FFAR3, GAS6, GRM7, GTF2A2, HAVCR2, HGS, HMGN3, HSF1, IDH3A, IFIH1, JAK2, JUP, LAMP1, LDB2, LDLRAD4, LRRK2, MIER1, MYOZ3, P4HTM, PCDHA2, PCSK9, PDCD6, PDGFD, PIK3R5, PIN1, PMF1, POLR2J2, PRRT2, PTCHD3, SMARCAL1, SORL1, STK4, SUFU, SYK, TBC1D12, TENT2, UBA2, UBB, UBN1, UCN, VAV3, VPS25

Column: NIHMS1554664-supplement-Sup_DataSet_5.xlsx-GO_PD-Unnamed_86
Caption: top of the list by performing an incremental enrichment analysis (Methods, see Supplementary Data 4–**5**)  Supplementary Data 5 Gene ontologies of brain disorder risk genes based on cMAGMA
Genes (56): AAMP, ACY1, ADORA2A, AGRN, ANXA1, ARFGAP1, ATM, AURKB, BNIP3, CARTPT, CFL2, CHRM1, CRTC3, DNMT3A, DYRK2, ELANE, ERBB2, GIT1, GNG7, GTF2A1L, HCN1, HDAC2, INS, LDHC, LRRK2, LRWD1, MED13, NASP, NR1I3, NRP1, OGFOD3, P2RX4, PCDHA1, PIGG, PIK3CD, PSAP, PTPN1, RAC3, RDX, RNF34, SEMA7A, SHH, SLIT2, SPRED1, SUMO2, TBC1D14, TDG, TFF1, TIPE3, TJP2, TMEM119, TNFRSF4, TRPV1, VCP, WASHC2C, WIPF1

Column: NIHMS1554664-supplement-Sup_DataSet_5.xlsx-GO_PD-Unnamed_87
Caption: top of the list by performing an incremental enrichment analysis (Methods, see Supplementary Data 4–**5**)  Supplementary Data 5 Gene ontologies of brain disorder risk genes based on cMAGMA
Genes (55): ABAT, ACTR2, ADCY1, ADCYAP1, AGT, ANGPT4, AQP5, ATAD2B, BLM, BOK, C1QBP, CARD14, CCNB1, CFD, CIB1, DAB2IP, FBN1, FRS2, FSHR, GBA1, GNAI1, HSP90B1, IGF2R, IL40, ILK, KRI1, LDHAL6A, LEP, LTO1, MAP3K5, MISP, NEIL1, NF1, PARP1, PARP2, PCDHA13, PCLO, PDF, POLR2M, PSAP, PTEN, RAP1A, REP15, RUNDC3A, SEMA4C, SPC24, SRC, TEK, TRIAP1, TSLP, TTC8, VAV1, VPS4A, VWC2, ZFPM1

Column: NIHMS1554664-supplement-Sup_DataSet_5.xlsx-GO_PD-Unnamed_88
Caption: top of the list by performing an incremental enrichment analysis (Methods, see Supplementary Data 4–**5**)  Supplementary Data 5 Gene ontologies of brain disorder risk genes based on cMAGMA
Genes (54): ADIPOQ, ARRB1, BOK, CCDC3, CFD, CNOT9, DEFA1, DHX9, DNAJC13, DUT, EGLN3, ENY2, ERN2, FBP1, GAREM1, GBP1, GPD1, GRB2, GTF2H5, HAX1, IGF2, KRT8, LAMA2, MAPK1, MAPT, MED31, NEUROD1, NGDN, NXNL1, OBSL1, PCDHGC3, PDCD6, PIF1, POLR2G, PSAP, RAB12, RAET1G, RGCC, RGS14, RGS9, SELP, SGO2, SLC22A6, SORT1, SPN, TAOK2, TCN2, TERF2IP, TNFRSF11A, TP53RK, TUB, ZDHHC21, ZNF354C, ZPBP2

Column: NIHMS1554664-supplement-Sup_DataSet_5.xlsx-GO_PD-Unnamed_89
Caption: top of the list by performing an incremental enrichment analysis (Methods, see Supplementary Data 4–**5**)  Supplementary Data 5 Gene ontologies of brain disorder risk genes based on cMAGMA
Genes (53): ADAM17, AKAP13, ALPI, ANXA1, AP1AR, APP, ARRB2, ATP8B3, B2M, BANP, BCAR3, BLOC1S1, BRK1, CLASP2, CRIP1, CTNNB1, CYB5B, CYP27C1, DEFA1, DPY19L2, EPO, ERBB4, EXOSC6, HMGA2, HMGB1, IQCB1, KCNAB1, KCNIP1, KDM3B, KLHL32, LAMB3, LAT, NLGN1, NSUN5, PCDHGC5, PFN1, PIK3R1, PLCG1, PNOC, POLG, RAB29, RAC1, RGMA, RRM1, RUFY1, SKP2, SMARCD2, STAT6, TOPORS, TRIOBP, VAMP2, VPS16, ZDHHC22

Column: NIHMS1554664-supplement-Sup_DataSet_5.xlsx-GO_PD-Unnamed_90
Caption: top of the list by performing an incremental enrichment analysis (Methods, see Supplementary Data 4–**5**)  Supplementary Data 5 Gene ontologies of brain disorder risk genes based on cMAGMA
Genes (53): ABI2, AKT1, AQP1, AQP2, AXIN1, BBS1, CLIC4, CLVS1, CPAP, CTNNB1, DHX9, DPY19L3, EGFR, EGR1, ENHO, EXOSC2, F2, FASN, FTO, GBA1, H1-7, HNRNPH1, IL6, INAVA, ITGB3, KAT2A, LAT, LATS1, LMOD2, MEAF6, MTOR, MUC5B, MYH2, NLRP10, NOXO1, NR6A1, OGDHL, OTULIN, P2RY1, PACSIN2, PCDHGA3, PCDHGC4, PLK3, RUVBL2, SERPINF1, SLC26A6, SMOC1, STX6, TBC1D9, TLR9, TNFRSF11A, VAMP2, VPS53

Column: NIHMS1554664-supplement-Sup_DataSet_5.xlsx-GO_PD-Unnamed_91
Caption: top of the list by performing an incremental enrichment analysis (Methods, see Supplementary Data 4–**5**)  Supplementary Data 5 Gene ontologies of brain disorder risk genes based on cMAGMA
Genes (49): ADH4, ANGPT1, APP, ATR, BRIP1, BSPH1, CARM1, CDH2, CHD7, CLIC4, COL15A1, DCXR, FLRT3, GCC2, GRPEL1, HACL1, HAUS1, HCLS1, HNRNPF, KRT19, MAD2L1, MAPK8IP3, MBOAT4, MFHAS1, MGAM, MIF, MTA1, NOG, NPRL3, PAK1, PARP1, PCDHAC2, PPAN, PPARGC1A, PSAP, RABEP2, RPL3, SGSM2, SLC2A2, SMC5, STAT3, STK11, STK39, TLR4, TRAF6, TRH, TSHZ3, VAMP2, VSTM2L

Column: NIHMS1554664-supplement-Sup_DataSet_5.xlsx-GO_PD-Unnamed_92
Caption: top of the list by performing an incremental enrichment analysis (Methods, see Supplementary Data 4–**5**)  Supplementary Data 5 Gene ontologies of brain disorder risk genes based on cMAGMA
Genes (48): APOLD1, ARRDC4, ATAD5, BCL10, CASP9, CDH2, CLTC, COLQ, CRIPTO, DLGAP1, DSCAM, F2R, FABP1, G3BP1, GATA2, GRK5, HMGA2, HTATIP2, IFIT1, IL33, INTS5, MGAM, MT1B, MTDH, MYH9, MYOG, MYOZ2, NOL11, PCDHAC1, RABGEF1, RAD17, RLN3, SDR9C7, SHCBP1, SHLD3, SMC2, SUGT1, SYCP1, TAT, TBC1D19, TNFAIP3, TOP2A, TRIM16, TSC2, UTS2R, WASHC4, WNK4, XCL1

Column: NIHMS1554664-supplement-Sup_DataSet_5.xlsx-GO_PD-Unnamed_93
Caption: top of the list by performing an incremental enrichment analysis (Methods, see Supplementary Data 4–**5**)  Supplementary Data 5 Gene ontologies of brain disorder risk genes based on cMAGMA
Genes (44): ACCSL, ANG, ANP32B, BICD2, CCL21, CLSTN1, DAG1, DET1, DIPK2A, DONSON, DOP1B, DPM3, EIF2AK3, ENOSF1, F2R, FIBP, HIC1, IFNAR2, KRAS, LAMB2, LPXN, MT1E, NEUROG3, NR4A3, PCDHA11, POU4F2, PPARA, PRIM2, PRKCG, PRL, PYCARD, RAPGEF2, RPL27, S100A8, SDR16C5, SIAH2, SKA3, TCF7L2, TXNDC8, UCN, UQCC3, VPS36, XCL2, ZFYVE21

Column: NIHMS1554664-supplement-Sup_DataSet_5.xlsx-GO_PD-Unnamed_94
Caption: top of the list by performing an incremental enrichment analysis (Methods, see Supplementary Data 4–**5**)  Supplementary Data 5 Gene ontologies of brain disorder risk genes based on cMAGMA
Genes (44): AGFG1, ALOX12B, ANAPC16, BIRC2, CLN3, COL28A1, DAB2, DHX30, ELF1, ELMOD1, EPHA5, FABP9, FGFBP3, FTCDNL1, HMBOX1, IFNGR2, INSL5, KSR1, LDHAL6B, LRRK2, MAP2K2, MOGAT2, MYOZ2, NLGN1, NUSAP1, P2RX2, PCDHA10, PCNT, PKN1, PRNP, PROCR, PTPRJ, RAN, RARG, S100A7, SORL1, SRPK2, STX4, TAF7, TECPR1, TUBB2B, USH1G, VPS54, ZFP36L1

Column: NIHMS1554664-supplement-Sup_DataSet_5.xlsx-GO_PD-Unnamed_95
Caption: top of the list by performing an incremental enrichment analysis (Methods, see Supplementary Data 4–**5**)  Supplementary Data 5 Gene ontologies of brain disorder risk genes based on cMAGMA
Genes (43): ACKR3, ADH6, AGAP2, AIP, AURKB, BRSK1, CENPN, CSF1R, CTSH, FABP4, FERMT1, FGFRL1, FIGNL1, GAP43, HOXC13, ITGB1, KNL1, LEP, MTDH, NFS1, NOD2, PCDHA12, PIK3CA, POLR2L, PPARGC1B, PPP1CA, PRR5, PTPN1, PTPRM, RAB5A, RASAL1, RRP8, RUNX1, STYX, TCAP, TERF1, TLR2, TOB1, TSSK1B, VAMP2, VPS37B, ZDHHC20, ZNF383

Column: NIHMS1554664-supplement-Sup_DataSet_5.xlsx-GO_PD-Unnamed_96
Caption: top of the list by performing an incremental enrichment analysis (Methods, see Supplementary Data 4–**5**)  Supplementary Data 5 Gene ontologies of brain disorder risk genes based on cMAGMA
Genes (43): ACTG1, ADAR, ARHGDIB, ATP8A2, CABP4, CAMK2D, CARD16, CENPO, CTBP2, DDX60, DENND2A, EGLN2, ENTPD5, FAIM2, FAM20C, FOS, GRIP1, HCK, IL18, INHBC, JUP, MAP6D1, MRNIP, MYD88, NCOA5, NDEL1, NUP98, PCDHGA12, PPRC1, RRS1, SFTPA1, SIAH1, SKAP1, SLC26A6, SOAT2, STK3, TATDN1, TICAM2, TMEM201, UGT8, UTP3, VPS53, YWHAH

Column: NIHMS1554664-supplement-Sup_DataSet_5.xlsx-GO_PD-Unnamed_97
Caption: top of the list by performing an incremental enrichment analysis (Methods, see Supplementary Data 4–**5**)  Supplementary Data 5 Gene ontologies of brain disorder risk genes based on cMAGMA
Genes (41): AJUBA, AKR1C2, ARHGEF7, CENPV, CHRM1, CSNK1E, CSNK1G2, CXCL9, DBF4B, DNA2, DOC2B, EGLN1, FBXO45, GRB2, HSD11B2, IGSF22, IMPDH2, JAK1, JPT1, KLHDC3, NIP7, NODAL, NPPA, PCDHGB6, PDGFC, PEAR1, PLCG1, POLE3, POTEE, POU2AF1, PTTG1IP, RASA4B, RPS3, RPTOR, SGSM2, SLC30A10, SMAD2, SYBU, TBC1D17, TBC1D30, ZDHHC23

Column: NIHMS1554664-supplement-Sup_DataSet_5.xlsx-GO_PD-Unnamed_98
Caption: top of the list by performing an incremental enrichment analysis (Methods, see Supplementary Data 4–**5**)  Supplementary Data 5 Gene ontologies of brain disorder risk genes based on cMAGMA
Genes (40): ADAM8, ANKLE2, BNIP3, CALCB, CCDC154, CDH13, CFHR1, CHEK2, CLTC, CRB3, CTRB1, DCTN5, EGFR, ELK3, FJX1, FLT1, GFI1, GPNMB, GRK5, GTF2F1, HMGA2, IMPA1, IMPDH2, JUNB, MYH2, NF1, NKX2-5, NOTUM, PCDHGA5, POTEF, PTPN11, RASAL3, RIC8B, RPS3, RUNX1, SMARCAL1, TOPBP1, TP53BP2, VPS51, WDR74

Column: NIHMS1554664-supplement-Sup_DataSet_5.xlsx-GO_PD-Unnamed_99
Caption: top of the list by performing an incremental enrichment analysis (Methods, see Supplementary Data 4–**5**)  Supplementary Data 5 Gene ontologies of brain disorder risk genes based on cMAGMA
Genes (40): ACTG1, ANGPT1, ANKS1B, ARID5B, BAG2, CARD18, CHMP4C, CNOT2, CTRB2, ERN2, GNL2, GRB2, HIPK1, HMGA2, INPP5F, KCNK3, KIR2DL1, KMT5A, MACO1, MAPK3, MED1, METRNL, MFHAS1, MVB12A, NRXN1, PCDHGA7, PDGFA, PIGP, PLK1, POTEI, PRMT2, PTGR3, SCN2A, SLC17A8, SYCP3, SYDE1, TEX261, TNFRSF11A, TRPC4, VPS26B

Column: NIHMS1554664-supplement-Sup_DataSet_5.xlsx-GO_PD-Unnamed_100
Caption: top of the list by performing an incremental enrichment analysis (Methods, see Supplementary Data 4–**5**)  Supplementary Data 5 Gene ontologies of brain disorder risk genes based on cMAGMA
Genes (39): ANK2, APP, ATN1, ATOH7, BAHD1, CDT1, CENPB, CSF1R, DCLRE1C, DCST1, GKN1, IDH2, IL10, INPP5B, INS, LTV1, NCMAP, NEUROD2, NOTCH1, PCDHGA6, PDCD5, PDZD2, PIK3AP1, PRKN, PTCH1, RAD21, RBCK1, RPS16, SAFB, SHISA2, SIGLEC15, SMAP1, SRPK2, TINAGL1, TIRAP, TREX1, UCN3, VTI1A, ZDHHC17

Column: NIHMS1554664-supplement-Sup_DataSet_5.xlsx-GO_PD-Unnamed_101
Caption: top of the list by performing an incremental enrichment analysis (Methods, see Supplementary Data 4–**5**)  Supplementary Data 5 Gene ontologies of brain disorder risk genes based on cMAGMA
Genes (39): ACAP2, ANKRD27, BPIFB1, CCDC66, CDAN1, DRD2, DSC2, EIF5AL1, ERFE, FGF18, FOXH1, GH1, IRS2, MAP3K7, MAPK11, MIS12, MRPS9, MUC13, NANOG, NEIL2, NKX2-2, NLRP12, OTOP1, PCDHGA8, PCLO, PIK3R1, POLR2A, PPARA, PRNP, RPS19, SDR42E2, SLC22A5, SNX27, STOX1, TGOLN2, TICAM2, TLR4, UBC, ZPBP2

Column: NIHMS1554664-supplement-Sup_DataSet_5.xlsx-GO_PD-Unnamed_102
Caption: top of the list by performing an incremental enrichment analysis (Methods, see Supplementary Data 4–**5**)  Supplementary Data 5 Gene ontologies of brain disorder risk genes based on cMAGMA
Genes (37): ABCE1, ADIPOQ, APOD, BAG4, BIN3, C1orf210, CAV2, CCR7, CEP57, DAB2, DDX56, DHRS7C, DSG3, ECT2, EIF2AK3, FER, GLUL, HCFC2, HEYL, LEP, LRIT3, LYST, MAPT, MUC1, MYBPC1, PCDHGA10, PIF1, RP1L1, SEPTIN2, SHISA7, STK39, SUPV3L1, TFAP2A, TGFB1, THRA, TIRAP, XCL1

Column: NIHMS1554664-supplement-Sup_DataSet_5.xlsx-GO_PD-Unnamed_103
Caption: top of the list by performing an incremental enrichment analysis (Methods, see Supplementary Data 4–**5**)  Supplementary Data 5 Gene ontologies of brain disorder risk genes based on cMAGMA
Genes (36): ABCA4, CARD8, CAV1, COL4A1, CYSLTR2, DSG1, IMP4, JMY, KLHL17, L3MBTL1, LCE1D, MPP7, MYH6, NCOA7, NOG, NPRL2, NRG1, OTUD4, PCDHGA11, PENK, PGAP1, PNLIP, PPARA, RPS27A, S100A8, SDR42E1, SEC14L1, SIN3A, SIX1, SORL1, SUCLA2, TATDN2, TMEM87B, TP53, UVSSA, ZFYVE19

Column: NIHMS1554664-supplement-Sup_DataSet_5.xlsx-GO_PD-Unnamed_104
Caption: top of the list by performing an incremental enrichment analysis (Methods, see Supplementary Data 4–**5**)  Supplementary Data 5 Gene ontologies of brain disorder risk genes based on cMAGMA
Genes (36): ADGRF1, AKR1C1, ANGPT1, ASCL1, ATG7, BNIP3, BUB1, CIB2, CLDN10, F2RL1, FLRT2, HEXIM1, HP1BP3, HSPB1, IFT140, ITGB3BP, KIT, LBP, LDB1, MAGI2, MED30, PCDHGB2, PIK3R2, PLK1, PMCH, PPARD, RAB6B, RECQL4, RPL35, RTKN, S100A7, SHISA6, TIRAP, TXNDC8, UCN3, VPS54

Column: NIHMS1554664-supplement-Sup_DataSet_5.xlsx-GO_PD-Unnamed_105
Caption: top of the list by performing an incremental enrichment analysis (Methods, see Supplementary Data 4–**5**)  Supplementary Data 5 Gene ontologies of brain disorder risk genes based on cMAGMA
Genes (36): ADH1A, ANK3, ANP32E, APC, ARPC1B, C1QTNF12, CENPX, CPNE7, DENND2A, DYNLT4, FABP9, FGF18, FGF3, GPER1, IL3, KIF5A, LIMK1, MAP3K12, MEIOB, NOC2L, NRG2, PCDHGB4, PIGN, PLEKHM1, PPM1B, RAB3A, RAB3GAP1, RSL24D1, SH2D5, SLC4A5, SLC9A4, SLIT2, SMARCA4, TUBA1A, WNT3A, ZNF451

Column: NIHMS1554664-supplement-Sup_DataSet_5.xlsx-GO_PD-Unnamed_106
Caption: top of the list by performing an incremental enrichment analysis (Methods, see Supplementary Data 4–**5**)  Supplementary Data 5 Gene ontologies of brain disorder risk genes based on cMAGMA
Genes (36): AKR1C3, ANXA1, CENPC, CHMP7, CREBRF, CYP11B2, DIO3, EFL1, ENG, EPS8, ERCC3, ERRFI1, FGF17, FHL5, GAST, GPAA1, GTF2F2, HOXD10, IDH1, MEAK7, MYBPHL, NKX3-1, NODAL, NUDCD2, OXTR, PCDHGB7, PPARGC1B, PTPN1, RPF2, SIN3A, SIPA1L1, SIPA1L3, SMPDL3B, SNCA, SNF8, TLR9

Column: NIHMS1554664-supplement-Sup_DataSet_5.xlsx-GO_PD-Unnamed_107
Caption: top of the list by performing an incremental enrichment analysis (Methods, see Supplementary Data 4–**5**)  Supplementary Data 5 Gene ontologies of brain disorder risk genes based on cMAGMA
Genes (36): ADH7, ARRB2, BGLAP, BICD1, CCK, DNAJC2, DNASE1L3, DNM3, FAT4, G3BP1, GJA10, KLHL41, LAMTOR1, MAP3K5, MYOD1, NEUROG1, NODAL, NPTN, OSMR, PCDHGB1, PDLIM1, PHB1, PINK1, PPA2, RGS2, RPL3L, SVIP, SYK, TAF13, TBX18, TH, TOPORS, TRAF3, TRAPPC10, TRAPPC12, WNT10B

Column: NIHMS1554664-supplement-Sup_DataSet_5.xlsx-GO_PD-Unnamed_108
Caption: top of the list by performing an incremental enrichment analysis (Methods, see Supplementary Data 4–**5**)  Supplementary Data 5 Gene ontologies of brain disorder risk genes based on cMAGMA
Genes (35): ADAP1, ADH1B, AHI1, ARMS2, BRAF, DLGAP2, EXO5, FGFR4, FZD1, GIT1, HOMER1, LGALS3, MUC6, NQO1, PCDHGA3, QRFP, RD3, RPS2, SFI1, SHPRH, SIPA1L2, SOX15, SPRED2, SUB1, SULF2, TDG, TP53, TRIM44, TRIM68, TSLP, VPS11, VPS51, YWHAG, ZDHHC18, ZWILCH

Column: NIHMS1554664-supplement-Sup_DataSet_5.xlsx-GO_PD-Unnamed_109
Caption: top of the list by performing an incremental enrichment analysis (Methods, see Supplementary Data 4–**5**)  Supplementary Data 5 Gene ontologies of brain disorder risk genes based on cMAGMA
Genes (34): ADH5, AJUBA, ARHGEF15, AXL, CACNA1A, CAV1, CDCA5, CDYL, CHRM5, DCTN2, FGF19, FHOD1, GRM3, HSF1, ITGA1, KIT, KMT2D, LCAT, MDM4, OSTN, PCDHA3, RAB3GAP2, RPL19, SHC1, SPRED2, STX5, TERT, TNIP1, TRIM5, TSSK4, UBC, USP47, UTP4, WWC1

Column: NIHMS1554664-supplement-Sup_DataSet_5.xlsx-GO_PD-Unnamed_110
Caption: top of the list by performing an incremental enrichment analysis (Methods, see Supplementary Data 4–**5**)  Supplementary Data 5 Gene ontologies of brain disorder risk genes based on cMAGMA
Genes (33): AKR1B10, AKR1C1, ANKRD50, BMPR2, CDK1, CKAP5, CTNNB1, DNAJB6, FADD, FGFR4, GPS2, GRAP, IRGM, ITGB1BP1, LRP5, NCAPG2, NOB1, NRL, PCDHGA9, PFN1, PIF1, PLA2G7, PPME1, PRKN, PRMT6, SCN2A, SOD1, TRAT1, TRIM46, TRIM71, UBE3A, UTS2B, WRN

Column: NIHMS1554664-supplement-Sup_DataSet_5.xlsx-GO_PD-Unnamed_111
Caption: top of the list by performing an incremental enrichment analysis (Methods, see Supplementary Data 4–**5**)  Supplementary Data 5 Gene ontologies of brain disorder risk genes based on cMAGMA
Genes (32): ADH4, AGPAT2, ALOX15, ARAP3, ASH2L, CCN3, CENPS, CGB5, CPEB1, ICOS, KCTD6, KRAS, MCPH1, MFRP, MIF, MT1X, NLRP3, NUDT7, PCDHGB3, PELP1, PIGY, PKIA, POLL, PPP3R1, RHOBTB3, SERPINA3, SH3RF1, TFDP2, TRPM2, TTBK1, VPS26B, YWHAE

Column: NIHMS1554664-supplement-Sup_DataSet_5.xlsx-GO_PD-Unnamed_112
Caption: top of the list by performing an incremental enrichment analysis (Methods, see Supplementary Data 4–**5**)  Supplementary Data 5 Gene ontologies of brain disorder risk genes based on cMAGMA
Genes (30): AKT1, ALKBH3, AURKB, CD180, CDKN2A, CGB7, EGFR, EIF4A3, FAAP24, FSHR, HSD17B11, HSPH1, KAT2B, LAMTOR3, LMTK2, LRRK2, MST1R, MUS81, NEUROD1, NOD1, PCDHGA4, PPP2R2A, PRPSAP2, ROBO1, SCIMP, SHISA9, SORBS2, TRPC6, TRPV1, VTI1A

Column: NIHMS1554664-supplement-Sup_DataSet_5.xlsx-GO_PD-Unnamed_113
Caption: top of the list by performing an incremental enrichment analysis (Methods, see Supplementary Data 4–**5**)  Supplementary Data 5 Gene ontologies of brain disorder risk genes based on cMAGMA
Genes (29): AKR1C4, AP1G1, CEP135, CLEC12B, CLPSL2, DHX30, DNASE1L2, EPG5, FGF19, FOXK2, GRIN2B, GUCA2A, HMGA2, HSPA8, KCNIP3, LRSAM1, MCL1, MMS19, NCAPH, PCOLCE, PRKCI, PYDC1, RICTOR, RPL11, SF3B3, SHROOM3, SKA2, TADA3, VAV3

Column: NIHMS1554664-supplement-Sup_DataSet_5.xlsx-GO_PD-Unnamed_114
Caption: top of the list by performing an incremental enrichment analysis (Methods, see Supplementary Data 4–**5**)  Supplementary Data 5 Gene ontologies of brain disorder risk genes based on cMAGMA
Genes (27): AGFG2, AIM2, AKR1C3, AKTIP, C1QTNF4, CCR1, CDH24, CYP7B1, DCTN2, GALP, GUCA2A, HSD3B1, LPXN, MBD2, MYORG, NCAPD3, NT5C3B, PARP1, PTPN22, RBPJ, RGSL1, RPS8, SLA, SS18L1, TFCP2L1, TIRAP, TMEM87B

Column: NIHMS1554664-supplement-Sup_DataSet_5.xlsx-GO_PD-Unnamed_115
Caption: top of the list by performing an incremental enrichment analysis (Methods, see Supplementary Data 4–**5**)  Supplementary Data 5 Gene ontologies of brain disorder risk genes based on cMAGMA
Genes (27): ATF2, CACNA1H, CBL, CENPU, CIB3, CKAP5, DEPDC7, DLX1, FEN1, FRMD6, HAND2, HSD3B2, KAT5, KNTC1, LDLRAP1, METTL25B, NKX6-1, NMB, PARP14, PDCD4, PHF21A, PRKAG2, RAB6B, RILP, RSAD2, SLC22A5, STOX1

Column: NIHMS1554664-supplement-Sup_DataSet_5.xlsx-GO_PD-Unnamed_116
Caption: top of the list by performing an incremental enrichment analysis (Methods, see Supplementary Data 4–**5**)  Supplementary Data 5 Gene ontologies of brain disorder risk genes based on cMAGMA
Genes (27): AKR1B15, ARHGAP21, BMP6, C5AR2, CD81, CSHL1, DFFB, IQGAP1, ISG20L2, MED16, NCK1, NPY5R, PARK7, PELI3, RET, SHH, SIK1, SLC30A10, SMARCA5, SNCA, SSNA1, STK39, SUMO3, TBC1D15, TTC5, VPS37A, WDR81

Column: NIHMS1554664-supplement-Sup_DataSet_5.xlsx-GO_PD-Unnamed_117
Caption: top of the list by performing an incremental enrichment analysis (Methods, see Supplementary Data 4–**5**)  Supplementary Data 5 Gene ontologies of brain disorder risk genes based on cMAGMA
Genes (27): AMFR, BRIP1, CGB8, CHD3, CTC1, F2RL1, FRS2, GBP5, GPSM2, HOOK3, HSF1, MAP3K6, MARVELD3, MT1F, NVL, PRDX3, PTPN2, RDH14, RPS13, SH3PXD2A, SNF8, TTN, UBQLN1, USP53, WDR77, ZNF366, ZNF830

Column: NIHMS1554664-supplement-Sup_DataSet_5.xlsx-GO_PD-Unnamed_118
Caption: top of the list by performing an incremental enrichment analysis (Methods, see Supplementary Data 4–**5**)  Supplementary Data 5 Gene ontologies of brain disorder risk genes based on cMAGMA
Genes (26): ACTL6A, ARHGAP9, AURKB, BMPER, CLPSL1, CSH2, DIS3L2, HAVCR2, HDAC1, ILK, KIFC3, LY96, MAP2K1, MT1H, PPFIBP1, PPP1CC, PRKACB, PRKCB, RASA1, SETMAR, SHC1, SPHK1, SUPV3L1, TAF7, TBC1D12, TRAPPC10

Column: NIHMS1554664-supplement-Sup_DataSet_5.xlsx-GO_PD-Unnamed_119
Caption: top of the list by performing an incremental enrichment analysis (Methods, see Supplementary Data 4–**5**)  Supplementary Data 5 Gene ontologies of brain disorder risk genes based on cMAGMA
Genes (26): ABL2, C1QTNF9, CDK19, CORO1C, EIF2A, GATA4, GIT1, GON4L, IGF2, KAT6B, MGMT, MT1A, NCKAP1L, PER1, PHB1, PHF2, PRSS1, PTPN11, RCC2, SKAP1, SQSTM1, STAR, TBC1D10B, TERF2IP, TESPA1, VPS11

Column: NIHMS1554664-supplement-Sup_DataSet_5.xlsx-GO_PD-Unnamed_120
Caption: top of the list by performing an incremental enrichment analysis (Methods, see Supplementary Data 4–**5**)  Supplementary Data 5 Gene ontologies of brain disorder risk genes based on cMAGMA
Genes (26): AXL, CHAMP1, CORT, CXCL13, DR1, DYRK3, GATAD1, GREM1, ISG20, LYAR, MT1M, NOD2, NRIP1, PREX1, RAC1, RAD51B, RUNDC3A, RUSC1, SHARPIN, SIGMAR1, SKIL, SLC26A6, STX5, STX8, TBCD, TNS2

Column: NIHMS1554664-supplement-Sup_DataSet_5.xlsx-GO_PD-Unnamed_121
Caption: top of the list by performing an incremental enrichment analysis (Methods, see Supplementary Data 4–**5**)  Supplementary Data 5 Gene ontologies of brain disorder risk genes based on cMAGMA
Genes (26): APTX, ARHGAP40, ATP8B2, CENPW, CEP63, CHUK, CX3CR1, DPY30, INSL3, KIF5B, MAPK13, MIS18A, MYO1G, NHP2, NOD2, NTRK2, PGA4, PROX1, RAD9A, RGS9, SCRIB, SERPINF2, SH2B2, STRN3, TRPV4, VAV1

Column: NIHMS1554664-supplement-Sup_DataSet_5.xlsx-GO_PD-Unnamed_122
Caption: top of the list by performing an incremental enrichment analysis (Methods, see Supplementary Data 4–**5**)  Supplementary Data 5 Gene ontologies of brain disorder risk genes based on cMAGMA
Genes (26): ADIPOQ, AKT1, AP2M1, ARID1A, ARPC3, BTBD10, CCL8, CENPS-CORT, CHAF1B, CPNE1, DCTN1, DMRT1, GHRL, GPR132, IRS1, MUS81, NPNT, PGA3, PKLR, RHEBL1, RHOBTB3, RPL7L1, SRC, TANK, TRIP10, WASHC2C

Column: NIHMS1554664-supplement-Sup_DataSet_5.xlsx-GO_PD-Unnamed_123
Caption: top of the list by performing an incremental enrichment analysis (Methods, see Supplementary Data 4–**5**)  Supplementary Data 5 Gene ontologies of brain disorder risk genes based on cMAGMA
Genes (26): ARF1, ATF6, ATM, BLK, BOD1L2, BRAF, CHD2, CHMP4C, FAM20A, FBXL7, GAS6, INS, KANK2, LGALS9, M1AP, NEDD9, NOM1, P2RY12, PEF1, PHB2, TBC1D10C, TBC1D20, TFAP2A, TLR9, TRAPPC9, WTIP

Column: NIHMS1554664-supplement-Sup_DataSet_5.xlsx-GO_PD-Unnamed_124
Caption: top of the list by performing an incremental enrichment analysis (Methods, see Supplementary Data 4–**5**)  Supplementary Data 5 Gene ontologies of brain disorder risk genes based on cMAGMA
Genes (25): ABI1, AQP1, ATP1B1, CDC42BPA, CTNNB1, DDRGK1, ENDOV, FCER1G, GH1, KLF7, LMTK2, MAP2K1, OPRM1, PBX1, PINX1, PTK2, RAB6A, RCVRN, RECQL4, RGS13, RPL7, THRB, TRAIP, TRIM17, YAP1

Column: NIHMS1554664-supplement-Sup_DataSet_5.xlsx-GO_PD-Unnamed_125
Caption: top of the list by performing an incremental enrichment analysis (Methods, see Supplementary Data 4–**5**)  Supplementary Data 5 Gene ontologies of brain disorder risk genes based on cMAGMA
Genes (23): AMY2A, CDC42EP1, CX3CR1, DIS3L2, DUSP19, ESRRB, EXO1, FOXN4, IL6R, LAMTOR3, MAGI1, MICALL2, MYO1D, NCOA6, NECTIN4, NRG4, P2RY1, RBBP4, SLIT3, TLR4, TUBB4B, UTP23, WASF1

Column: NIHMS1554664-supplement-Sup_DataSet_5.xlsx-GO_PD-Unnamed_126
Caption: top of the list by performing an incremental enrichment analysis (Methods, see Supplementary Data 4–**5**)  Supplementary Data 5 Gene ontologies of brain disorder risk genes based on cMAGMA
Genes (25): ADPRH, BAHD1, BCL2L11, CDC42BPA, CGB1, CNPY3, CSF1, DCANP1, DEFA1, DOCK4, FSHR, H3-3A, HUS1B, INSR, IVL, LGALS9, NAPEPLD, PHETA2, PMF1-BGLAP, POLD4, PTK7, RPL7A, SUPT7L, TBC1D9, WASHC5

Column: NIHMS1554664-supplement-Sup_DataSet_5.xlsx-GO_PD-Unnamed_127
Caption: top of the list by performing an incremental enrichment analysis (Methods, see Supplementary Data 4–**5**)  Supplementary Data 5 Gene ontologies of brain disorder risk genes based on cMAGMA
Genes (23): ATP10D, BET1L, CHN1, DYNC1H1, ERBIN, ERCC3, IL17RC, IL2, IRF4, LBH, MTG1, MXI1, NCOA2, NPHP1, PDGFD, PIK3CD, RUVBL1, SLC25A27, SOCS3, TIFAB, TRAT1, UBAP1, UBB

Column: NIHMS1554664-supplement-Sup_DataSet_5.xlsx-GO_PD-Unnamed_128
Caption: top of the list by performing an incremental enrichment analysis (Methods, see Supplementary Data 4–**5**)  Supplementary Data 5 Gene ontologies of brain disorder risk genes based on cMAGMA
Genes (23): ABCA1, ARHGAP22, BLM, CCL19, CXCL3, ENOPH1, FPR2, GAK, HSPA9, MSX2, PDCD11, PGA5, PHB2, PKP4, PLA2G1B, POLE, PPP4R2, PRDM9, RETREG1, RIPK1, TBC1D19, USP18, USP3

Column: NIHMS1554664-supplement-Sup_DataSet_5.xlsx-GO_PD-Unnamed_129
Caption: top of the list by performing an incremental enrichment analysis (Methods, see Supplementary Data 4–**5**)  Supplementary Data 5 Gene ontologies of brain disorder risk genes based on cMAGMA
Genes (23): COL1A2, DENND5A, DHX37, ENY2, FGG, GEN1, HPSE, ILDR1, MGAM, PDGFRB, PELP1, PF4, RAPGEF2, RBM14, SFI1, SIGIRR, SNCA, TLR2, TRIM8, USP6, VCP, WNT3A, WRN
